Paper: PMC7101204
Gene lists read by software from the paper's tables and supplementary files (Rummagene). Names were converted to human gene symbols, whatever the organism studied; row order is not kept.

Column: medscimonit-26-e920803.nxml--Gene_symbols
Caption: the 7 genes were all less than 0.05 in the Wilcoxon rank sum test (**Table 4**)  Sample consistency test for 7 susceptibility genesALPLFAM20CMYDGFRGS3STT3ACTPS1ATP1B3
Genes (7): ALPL, ATP1B3, CTPS1, FAM20C, MYDGF, RGS3, STT3A
